Paper: PMC9971030 (part 2 of 2)
Gene lists read by software from the paper's tables and supplementary files (Rummagene). Names were converted to human gene symbols, whatever the organism studied; row order is not kept.

Column: 42003_2023_4584_MOESM8_ESM.xlsx-CD8_T-cell-Unnamed_6
Caption: Both approaches map most of the cell-type specific significant CpGs to nRBCs [n = 83**6**]  Supplementary Data 6
Genes (9): CAPN10 GNG7 GNPDA1 HAUS8 MAD1L1 NDUFS4 NRG2 OGFOD3 RAP1B

Column: 42003_2023_4584_MOESM8_ESM.xlsx-Granulocyte-Unnamed_6
Caption: Both approaches map most of the cell-type specific significant CpGs to nRBCs [n = 83**6**]  Supplementary Data 6
Genes (42): ABCC1 ACOX2 ANP32A APBA2 ARHGEF7 ARID3A CACNB2 CASP7 CDC25C CRIM1 CSGALNACT1 FAM180B GATA4 GJB2 GPHN GRK2 HDAC4 IGF2BP1 ITGB2 KDM5B LMBR1 LRRC71 LRRK2 MCC METTL21C PBX1 PITPNM2 PLCH1 RASGRP1 RBFOX3 SH3PXD2B SLC25A13 SLC38A12 ST3GAL6 TCAF1 THAP12 THEMIS2 TRA2A TRAPPC9 TRNP1 TSNARE1 ZNF775

Column: 42003_2023_4584_MOESM8_ESM.xlsx-Monocyte-Unnamed_6
Caption: Both approaches map most of the cell-type specific significant CpGs to nRBCs [n = 83**6**]  Supplementary Data 6
Genes (12): ASPA CAPN10 CSGALNACT1 GGT5 GJB2 GNPDA1 HOXC13 NRP2 OSBPL10 RASGRP1 TMEM170A WWOX

Column: 42003_2023_4584_MOESM8_ESM.xlsx-Natural_killer_cell-Unnamed_6
Caption: Both approaches map most of the cell-type specific significant CpGs to nRBCs [n = 83**6**]  Supplementary Data 6
Genes (37): ADAMTS8 ANP32A ARHGAP26 ARHGEF7 ASCL1 CACNB2 CASP9 CKAP2 CLEC2A CRPPA EML1 ERI3 FAM180B GATA4 GFOD1 GPHN HDAC4 KIF22 LAT2 LMBR1 LRRK2 LYLDT1 MED17 NCOR2 PCP2 ROCK1 RSPH1 SEL1L SLC8A3 SNX32 SPMIP6 TCAF1 TESMIN THAP12 TRAPPC9 TRNP1 VAX1

Column: 42003_2023_4584_MOESM8_ESM.xlsx-Nucleated_red_blood_cell-Unnamed_6
Caption: Both approaches map most of the cell-type specific significant CpGs to nRBCs [n = 83**6**]  Supplementary Data 6
Genes (501): ABR ACADS ACOT11 ACOX3 ADAMTS2 ADARB2 ADCY9 ADPRHL1 AHRR AKAP1 AKAP13 ALDH3A1 ALDH3B2 ALOX5 ANKRD27 ANKRD28 ANKRD33B ANKRD55 ANP32A APBB2 APOL4 ARHGAP15 ARHGAP25 ARHGAP26 ARHGAP45 ARHGEF18 ARHGEF7 ARID1B ARID3A ARID5B ARMC6 ARNT2 ARPP21 ARSG ASAP1 ASIC2 ASPSCR1 ATE1 ATP11A ATP2B2 ATP6V0A4 ATP6V0D1 B4GALT4 BAIAP2L1 BCAR3 BCL2A1 BCL9 BRAF BRD9 BSN C1GALT1 C20orf203 C2CD3 CA9 CACNA1S CAD CAMK2A CAMKMT CAPZB CARNS1 CARS2 CASP1 CATSPERB CBY2 CCDC136 CCDC33 CCDC57 CCN5 CD80 CDC25C CDC42BPA CDH17 CDH23 CDH5 CDK19 CEP128 CEP85 CFAP251 CFLAR CGNL1 CGRRF1 CHD7 CHLSN CHST15 CIDEA CLDN19 CMIP COA1 COBL COL16A1 COL23A1 COL5A1 COL9A3 CP CPB1 CREB5 CROCC CSF3R CSGALNACT1 CSRP1 CTBP2 CTSD CTTNBP2 CUL1 CUX1 CYBC1 CYP2W1 CYTH1 D2HGDH DAPK1 DAPP1 DEDD DENND1A DENND2B DGKD DGLUCY DIP2C DLGAP2 DNAH17 DNAI2 DNAJC13 DNAJC18 DNMT3A DOCK4 DOCK6 DPEP1 DRC12 EDIL3 EDN2 EEF2K EHMT2 EIF2D ELMOD3 ENDOD1 EPB41L1 ESRRG ETV7 F10 FAM107B FAM53B FBLN2 FBXW11 FBXW2 FCHO1 FGFBP2 FHL2 FIP1L1 FLI1 FMNL2 FNBP1 FNDC3B FOLR3 FOXK1 FRMD4A FYCO1 G6PC1 GATA4 GBF1 GCFC2 GCSAM GLDN GMDS GNG12 GPHN GRAMD2B GREB1 GSE1 GTF2IRD1 H1-8 HDAC11 HDAC4 HECA HIVEP3 HLF HMGA2 HSH2D HSPG2 ICA1 IDO2 IFT27 IGF2BP1 IGFBP4 IKZF2 IL15RA IL18BP IL1R1 INPP5A INSR INTS8 IPO13 IQCH IRAG1 IRS2 ISCU ITGAX ITGB2 ITGB4 ITGB7 ITLN1 ITPR1 ITPRIP JAG2 JPH3 KARS1 KAT2B KATNIP KCNQ1 KIAA1549 KLF6 KLF9 KLHDC3 KMT5C KRT80 LCP1 LDLRAD4 LFNG LGMN LGR4 LMBR1 LMF1 LPCAT1 LPP LRP1 LRP5 LRRC8A LRRK2 LRSAM1 MACROD1 MAGI1 MAN1C1 MAP2K5 MAP3K7CL MAP7 MAPK8IP3 MAPRE2 MARF1 MBTPS1 MC1R MCPH1 MCTP2 ME3 MECOM MEGF6 MFAP3L MGAT3 MLLT3 MMEL1 MOGAT2 MPZL1 MRC2 MROH1 MRPL58 MRPS12 MSH3 MSI2 MSRA MTA1 MTARC1 MTSS2 MUC4 MYCT1 MYH14 MYO1C MYO3B MYO7A MYO7B MYORG NADK NARS2 NAV2 NCOA7 NCOR2 NDUFS1 NDUFS4 NEB NECAP2 NEDD4L NFASC NFATC4 NFIA NID1 NIPAL1 NKAIN2 NOL4L NOSTRIN NPAS2 NPRL3 NUMB OOEP OR5AC2 ORAI1 OSBPL10 OSBPL2 OSBPL5 PABPN1L PAG1 PALLD PALM PARP11 PBLD PCGF3 PCNT PCSK4 PCSK6 PDE1C PDE4B PDE6B PDLIM4 PFKL PGLYRP2 PHACTR4 PHF20 PHYHD1 PIK3R2 PIP4K2A PITPNM1 PITPNM2 PKDCC PLCD1 PLCL2 PLD2 PLEKHA6 PLVAP PNMA2 PPARGC1B PPCDC PPP5C PRDM16 PRKAG1 PRKAG2 PRKCZ PRTFDC1 PSTPIP2 PTGDS PTGER4 PTK2B PTPN6 PTPRE PTPRF PTPRN2 PUM1 PXDN RAB20 RAB30 RAD51B RAMP1 RAPGEF3 RARA RASGRP1 RASGRP3 RBM26 RBM33 RBSN RC3H2 REL RFXAP RGS6 RHBDF2 RHNO1 RIMBP2 RNF185 RNF19B ROR2 RPS11 RPS6KA2 RRP15 RTN4RL1 RUFY3 SAPCD2 SARDH SBF2 SCAND3 SCG5 SCOC SEC31B SEMA4C SEPTIN9 SERPINF2 SETBP1 SEZ6 SFMBT2 SGK1 SH2D3C SH3BP2 SH3BP4 SH3PXD2A SH3PXD2B SH3RF3 SHANK2 SHC1 SIPA1L3 SIRT5 SKIL SLC12A6 SLC1A2 SLC22A8 SLC24A3 SLC25A13 SLC25A47 SLC38A12 SLC4A8 SLC7A5 SLC8A1 SMAD1 SMAD3 SMAD6 SMOX SMYD3 SNX15 SOD1 SP100 SPDEF SPMIP5 SPTA1 SSBP2 ST3GAL6 STARD13 STIM1 STK24 STK32C STN1 STOX2 SYCP2 SYNRG TACR1 TAFA2 TANC1 TANGO6 TAOK1 TBC1D22A TBC1D24 TBC1D2B TCAF1 TFR2 TFRC TGFB2 THEM6 THEMIS2 TIAM1 TIGAR TMCC1 TMEM156 TMEM71 TMPRSS4 TNFRSF21 TNFRSF8 TNK2 TNNT3 TNRC6B TNS1 TOLLIP TPM4 TPMT TPST1 TRAF5 TRAPPC9 TRIM15 TRIM8 TRNP1 TRPC4AP TRPS1 TRRAP TSNARE1 TSPAN11 TSPAN2 TTF1 TTI1 TTLL11 TXNDC2 TYRP1 UHRF1 USP34 USP42 UST UXS1 VCAN VGLL3 VMP1 VPS13B VPS52 VWA2 WIPF2 WNT5B WWOX XPO7 XXYLT1 ZCCHC24 ZFPM1 ZFYVE28 ZHX2 ZMYM2 ZNF14 ZNF16 ZNF202 ZNF365 ZNF652 ZNF783 ZNF831 ZNFX1 ZNRF2 ZZEF1

Column: 42003_2023_4584_MOESM10_ESM.xlsx-Supplementary_Data_8-Unnamed_1
Caption: CpGs for nRBC were located near or within any gene of known pathway annotation. 2**8**  Supplementary Data 8
Genes (1616): A1BG A4GALT AAK1 ABAT ABCB4 ABCC1 ABCD3 ABCG1 ABHD17C ABL1 ABLIM1 ABTB2 ACADS ACAP1 ACER2 ACKR4 ACO1 ACOX2 ACOX3 ACP5 ACSL3 ACSL5 ACSM1 ACTB ACTG2 ACTL6A ACTR1B ACTR3 ACVR2A ACY3 ADAM10 ADAM23 ADAMTS2 ADAMTS20 ADAMTS9 ADAMTSL1 ADAMTSL4 ADAR ADAT1 ADCY5 ADCY7 ADCY9 ADCYAP1R1 ADD1 ADHFE1 ADIPOR2 ADIRF ADM ADO ADORA2A ADORA2B ADORA3 ADRB1 ADRM1 ADSS1 ADSS2 AFAP1 AFAP1L2 AFF1 AGAP1 AGBL3 AGPAT5 AGXT2 AHNAK2 AHR AHRR AHSG AJAP1 AK1 AKNA AKR1E2 AKT2 ALDH18A1 ALDH3A1 ALDOB ALKAL2 ALOX5 AMPD3 AMZ1 ANGPT4 ANGPTL2 ANGPTL5 ANGPTL8 ANKRD13D ANKRD2 ANKRD27 ANKRD39 ANO1 ANO2 ANP32A ANXA11 ANXA3 AOAH AP5Z1 APOBEC3A APOBEC3C APOBEC4 APOL3 APPL2 AQP2 AQP6 AQP7 ARG1 ARHGAP15 ARHGAP20 ARHGAP21 ARHGAP25 ARHGAP45 ARHGAP9 ARHGEF16 ARHGEF37 ARID5B ARMC2 ARMC3 ARMC9 ARRDC2 ARRDC3 ARV1 ASAH2 ASB14 ASF1B ASIC2 ATAD1 ATAD2B ATG12 ATG16L1 ATOH7 ATP1A1 ATP2A3 ATP2B1 ATP5MC3 ATP6V0C ATP8A2 ATXN10 AXIN2 AZGP1 B3GNT3 B4GALNT2 B4GALNT3 B4GALT4 B9D1 BACH2 BAIAP2L1 BARX2 BBX BCAR3 BCCIP BCL2 BCL2A1 BCL2L15 BCL6 BCL7A BCL9 BEND6 BEST2 BHLHA9 BLM BMAL1 BMP3 BMP6 BMP7 BOLL BPIFB1 BRAF BRD1 BRD4 BSND BTBD9 BZW1 C10orf105 C11orf58 C14orf180 C15orf61 C1GALT1 C1QTNF12 C1RL C1orf105 C1orf174 C1orf21 C2orf15 C5AR1 C5orf63 CA1 CA4 CA9 CABLES1 CABP2 CACNA1B CACNA2D3 CACNG3 CACNG5 CACTIN CALM1 CAMK1D CAMK2A CAMSAP3 CAPN13 CAPN15 CAPN7 CAPN9 CAPSL CAPZB CARS1 CASP1 CASP10 CASP8 CASP9 CASZ1 CATSPER4 CATSPERT CAVIN2 CBFA2T3 CBLL1 CBX4 CBX7 CBY2 CC2D2A CCDC167 CCDC174 CCDC3 CCDC33 CCDC60 CCDC69 CCDC70 CCDC81 CCK CCL25 CCL5 CCND1 CCND3 CCNI CCNY CCR5 CD180 CD226 CD247 CD28 CD300E CD33 CD5 CD69 CD80 CD82 CDC27 CDC42BPA CDC42EP4 CDC42SE2 CDC6 CDC7 CDH1 CDH17 CDH26 CDHR1 CDK19 CDK20 CDK6 CDKN1A CDKN1C CDS2 CEBPD CENPE CENPU CEP170B CEP295 CERS5 CERT1 CETP CFAP410 CFAP46 CHADL CHGA CHID1 CHMP4B CHN2 CHRNA6 CHST15 CHSY1 CHSY3 CIB4 CIBAR2 CIMAP1A CISH CLCA4 CLCN1 CLDN11 CLDN18 CLDN19 CLEC18A CLEC4E CLINT1 CLN8 CLPS CLPSL1 CLUH CLVS1 CMBL CMTM5 CNEP1R1 CNGA3 CNN3 CNNM2 CNNM3 CNOT2 CNOT7 CNTF CNTN2 COG6 COL14A1 COL17A1 COL21A1 COL5A1 COL6A3 COL8A2 COL9A3 COMMD9 COPRS COPZ1 CORO2B COX11 COX4I2 COX6C CPA3 CPB1 CPB2 CPNE2 CPVL CRABP1 CRB1 CRB2 CREBBP CRHBP CRIP2 CRISP1 CRISPLD2 CRMP1 CRYGB CSGALNACT1 CSNK2A3 CSRNP3 CTAGE6 CTBS CTNNA3 CTNNB1 CTSL CTTN CTTNBP2 CUL1 CXCL3 CXCR1 CYB561 CYFIP1 CYP1B1 CYRIB DAAM1 DAB2IP DAD1 DAP DAPK1 DAPP1 DAZAP2 DBI DBNL DBX1 DCDC2C DCHS2 DCK DCN DDHD1 DDIT4L DDN DDX1 DDX11 DDX27 DDX52 DENND1B DENND1C DENND3 DEPDC5 DERL1 DGKD DHRS3 DHX16 DHX35 DIAPH1 DIAPH3 DIO2 DIO3 DIP2A DIP2C DIPK1B DIS3L DLEC1 DLG1 DLK1 DLL4 DMAC2L DMBX1 DMRTB1 DNAH1 DNAH17 DNAI2 DNAJA4 DNAJB12 DNAJC10 DNAJC18 DNASE1 DNASE1L3 DNASE2B DNMBP DOCK7 DPEP1 DPF1 DPF3 DPH2 DPT DPYD DRC12 DRC8 DRICH1 DSCAM DSG4 DTHD1 DTWD2 DTX1 DUSP10 DUSP14 DUSP29 DUSP4 DUT DYNLRB1 DYNLRB2 DYNLT5 DZIP1L EBF1 ECE1 EDDM3A EDN2 EDNRB EDRF1 EFCAB10 EFHD2 EGF EGFL8 EGLN3 EGR3 EHD3 EHF EIF3A ELFN1 ELOB ELOF1 EMCN EML4 EML6 EMX1 ENDOD1 ENOX1 ENPP6 ENTPD2 ENTPD8 ENTREP2 EPB41L1 EPC2 EPHB6 EPHX2 EPN1 EPS8 ERBB4 ERCC4 ERFE ERLIN2 ESRRG ETAA1 ETS2 ETV1 ETV7 EVA1B EXOSC10 EYA3 EZR F7 FAAP20 FABP12 FAHD2A FAM131C FAM133B FAM151A FAM171A1 FAM174B FAM180A FAM20A FAM241A FAM3D FANK1 FAT2 FBL FBLN2 FBXL14 FBXW11 FBXW7 FCER1G FCHSD2 FCN2 FECH FGF7 FGFBP2 FGFR2 FHL2 FIBIN FIP1L1 FITM1 FITM2 FLCN FLI1 FLNC FLRT2 FLYWCH1 FN1 FNBP1 FNBP1L FOLR3 FOXA1 FOXA2 FOXC1 FOXD2 FOXF1 FOXM1 FOXN3 FOXO3 FRMD4A FRY FRZB FUCA2 FUS FXYD3 FZD10 FZD5 G6PC1 GAB2 GABARAPL1 GABRP GADD45A GADD45B GAL3ST2 GALK1 GALNT2 GALNT6 GALNT9 GARIN2 GATA2 GATA4 GATAD2B GATB GATD1 GATD3 GBP5 GBP7 GCFC2 GCLM GCOM1 GCSAM GDI2 GDPD4 GEM GFOD2 GFRA3 GGA2 GHR GHRHR GJA4 GJB2 GJB5 GK2 GLE1 GLI2 GLIPR1 GLRX GLRX3 GLT1D1 GMDS GMEB2 GMPR GNA12 GNAZ GNG13 GNLY GNPDA2 GNPTG GOLPH3 GOLT1A GORAB GPHN GPHRA GPR132 GPR146 GPR149 GPR151 GPR176 GPR35 GPR68 GPR88 GPX1 GPX3 GRB7 GREB1 GREM1 GRHL2 GRID2 GRK3 GRK5 GRTP1 GSDME GSE1 GSG1 GSTM4 GTF2I GUCA1B GUSB GZMB H1-10 H1-8 H3-5 HAAO HABP2 HACL1 HAPLN1 HAS3 HBB HBP1 HDAC11 HDAC2 HDAC4 HDDC2 HDGFL3 HECTD2 HES1 HEY2 HGD HIGD1B HIKESHI HINT3 HIPK2 HIVEP2 HK1 HLF HLX HMCES HMG20A HMGA2 HMGB4 HOOK1 HORMAD2 HOXB13 HPF1 HPGD HPX HRH1 HS1BP3 HS3ST1 HS3ST2 HS3ST3B1 HS6ST1 HSD11B2 HSD17B13 HSH2D HSPA12A HSPA13 ICA1L ICAM2 ID1 ID2 IER3 IFI30 IFITM1 IFITM10 IFNGR2 IGF2 IGFBP2 IGFBP4 IGFBP5 IL10 IL10RA IL15 IL15RA IL17A IL17REL IL1A IL1R1 IL1RN IL21R IL24 IL36R IL6ST IMPG2 INO80D INSC INSIG1 INSR IPO8 IQCF2 IQSEC1 IRF1 IRF2BP2 IRS2 ITGA11 ITGA4 ITGA9 ITGAD ITGB1 ITGB3 ITGB6 ITGB7 ITIH3 ITLN1 JAG1 JAK2 JARID2 JPH3 KASH5 KAT2B KATNAL1 KATNIP KBTBD11 KBTBD12 KCNA5 KCNC3 KCNH8 KCNJ13 KCNMA1 KCNQ1 KCTD12 KDM1A KDM4A KDM4C KDM7A KHDC1 KIAA0513 KIAA1549 KIF21B KIF22 KIF2A KIRREL1 KLF10 KLF4 KLF7 KLHDC4 KLHL25 KLHL29 KLHL42 KLLN KMT5C KREMEN1 KRT2 KRT4 KRT80 KRTAP12-1 KRTAP16-1 KRTAP19-8 L1TD1 LACTB LAPTM4A LBH LBR LCP2 LDLR LDLRAD2 LDLRAD4 LEMD1 LEP LGALS3 LGMN LGR4 LHPP LIN7C LINGO1 LMBR1 LMO4 LOXL1 LPCAT1 LPCAT3 LPP LRATD2 LRCH1 LRFN1 LRMDA LRRC3B LRRC8C LRRK1 LRSAM1 LRTM1 LRTM2 LSG1 LSM6 LXN LYPD8 LYPLAL1 LYST LYVE1 LZTS1 MAD1L1 MAF MAN1A1 MAP3K1 MAP3K7CL MAP4K1 MAP7 MAPK15 MAPK8 MAPK9 MARF1 MAS1L MAT2A MATN2 MB MBNL1 MCF2L MCF2L2 MCFD2 MCRS1 MCTP2 ME3 MEA1 MECOM MED10 MED17 MED6 MEGF6 MEGF9 MEIS1 MEOX2 MESD MEX3C MFGE8 MGAM MGAT3 MGMT MGP MGRN1 MGST2 MGST3 MICALL1 MICOS13 MIEF1 MIMS1 MINK1 MISP MKI67 MKLN1 MLNR MLYCD MMAA MMAB MME MMP24 MMS22L MN1 MOCS1 MOGAT2 MOGS MORC2 MPC1 MPZL1 MRC2 MRO MRPL17 MRPL23 MRPS10 MRPS15 MRPS25 MRPS27 MRPS6 MSH2 MSI2 MTAP MTCL1 MTERF4 MTF1 MTMR2 MTNR1B MTSS2 MTX3 MUC19 MUC4 MUC5B MXD4 MXI1 MYG1 MYH15 MYH7B MYO16 MYO18A MYO18B MYO1E MYO7A MYOG MYOM2 MYT1L NABP1 NADK NAT1 NAV2 NAXD NCKIPSD NCOR2 NDRG1 NDST1 NDUFB2 NDUFB5 NEB NEBL NECAP2 NEDD4L NEFM NEURL1 NEURL1B NFATC1 NFIA NFIB NFIC NFIL3 NFIX NFKB2 NFX1 NFXL1 NGDN NGF NINJ2 NIPAL1 NIPBL NKX2-6 NKX6-2 NME3 NOD1 NODAL NOP2 NOP56 NOTCH4 NPRL3 NQO1 NR1D2 NR3C1 NRARP NRBP2 NRDC NRSN1 NRXN3 NSUN6 NSUN7 NTAQ1 NTF3 NTMT1 NTNG1 NTRK2 NTSR1 NTSR2 NUFIP1 NUMA1 NUP153 NXPH4 NYNRIN OBI1 ODC1 ODF4 OGFOD3 OLFML2B OLIG3 OOEP OPRM1 OR10Z1 OR1K1 OR2H2 OR51A7 OR51T1 OR51V1 OR52N1 OR5AC2 OR5AN1 OR6P1 OR8S1 OR9Q1 OSBP2 OSBPL10 OSBPL1A OTOA OTOF OTULIN P2RX2 P3H2 PABPC1 PABPN1L PALD1 PALM PANK1 PAPLN PARD3 PARD6B PARD6G PAX4 PBK PC PCGF3 PCK2 PCMTD2 PDC PDCD11 PDE4B PDE4D PDE6A PDE6B PDE7A PDGFD PDK1 PDP1 PDSS1 PDZD8 PEF1 PELI1 PELI2 PEX5 PFDN2 PFKFB3 PGLYRP2 PGS1 PHC1 PHETA1 PHF12 PHIP PHKG1 PHLDA3 PHOSPHO1 PHTF2 PHYHD1 PHYHIPL PHYKPL PIAS2 PIAS3 PIEZO2 PIGC PIK3CD PIK3R4 PIM3 PIP4K2A PITPNM1 PITRM1 PITX2 PIWIL3 PKD2 PKDCC PKN2 PLA2G4E PLAC8 PLCB1 PLCD1 PLPP3 PLVAP PLXNB1 PLXND1 PMP22 PNMA2 PODN POLI POLR1C POLR3E POMC POMZP3 POU2AF1 PPARGC1A PPARGC1B PPIF PPP1R13B PPP1R3B PPP2CA PPP4R2 PPP4R3A PPP5C PPP6R3 PRDM1 PRDM5 PRDM6 PRELID3A PRKAB1 PRKAR2B PRKCQ PRKD1 PRKN PRKRA PRMT2 PROK2 PRPF18 PRPH2 PRR16 PRRT3 PRSS23 PRSS55 PRUNE2 PSMB1 PSMB8 PSMD7 PSMD8 PSME3 PSPH PTAR1 PTBP2 PTGDS PTGER4 PTGR3 PTK2B PTN PTP4A3 PTPN1 PTPN6 PTPRC PTPRN2 PTPRT PTTG1IP PWP1 PWWP2A PXDN QKI RAB11A RAB11FIP4 RAB20 RAB27B RAB30 RAB44 RAB5C RABEPK RAC2 RAD18 RAD51B RALB RALBP1 RANBP3 RANBP9 RAP1A RAP1GAP RAPGEF2 RARA RASD1 RASEF RASGEF1B RAVER2 RBM18 RBM33 RBM38 RC3H2 RCVRN RDX REEP6 REPS1 RER1 RERE RETREG1 RFK RFTN1 RFXAP RGS10 RGS12 RGS6 RGS9 RHBDF2 RHBDL2 RHEB RIC8B RICTOR RIMBP2 RIN2 RIPK2 RIPOR2 RNF113B RNF122 RNF144A RNF144B RNF19A ROCK2 ROPN1L RORA RPA3 RPL15 RPL31 RPL32 RPRD1A RPS11 RPS29 RPS6KB2 RSL24D1 RSPH9 RTL10 RTN4 RUFY3 RUNX2 RUSC2 RYR1 S100A10 SACK1A SACK1G SAMD3 SAMD4A SAMSN1 SAP30L SARDH SARS2 SART3 SCAF11 SCAF4 SCAND1 SCAND3 SCARA5 SCARB2 SCCPDH SCMH1 SCN8A SCX SDC3 SDK1 SEC13 SEC14L1 SEC16A SEC16B SEC22A SEC31B SEC61A1 SECISBP2L SELENBP1 SELP SEMA3C SENP2 SENP5 SEPTIN3 SEPTIN7 SEPTIN9 SERPINB12 SERPINC1 SERPINF1 SERTAD2 SESN3 SETMAR SETX SF3A1 SFMBT2 SGIP1 SH2D3C SH3BGRL3 SH3PXD2A SH3RF3 SHANK2 SHISA8 SI SIAH2 SIK1 SIK2 SIPA1 SIPA1L1 SIPA1L3 SIRT5 SIX3 SKAP1 SKI SLAMF6 SLAMF8 SLC12A2 SLC12A6 SLC13A4 SLC14A2 SLC16A11 SLC16A13 SLC16A3 SLC16A6 SLC17A3 SLC1A2 SLC1A4 SLC20A1 SLC22A16 SLC22A23 SLC22A4 SLC22A5 SLC24A2 SLC25A13 SLC25A42 SLC25A51 SLC26A3 SLC28A3 SLC29A3 SLC2A1 SLC2A12 SLC2A8 SLC35B1 SLC38A10 SLC38A8 SLC39A11 SLC44A4 SLC46A2 SLC4A3 SLC4A4 SLC5A11 SLC5A9 SLC60A1 SLC6A12 SLC6A2 SLC6A5 SLC7A11 SLC7A13 SLC7A14 SLC8A3 SLC8B1 SLCO3A1 SLCO4A1 SLITRK5 SLX4 SMAD3 SMAD4 SMAP2 SMARCA4 SMARCB1 SMIM15 SMIM19 SMIM29 SMOC2 SMOX SMYD2 SMYD3 SNAI1 SNED1 SNRK SNRPA1 SNTB1 SNX11 SNX15 SNX21 SNX22 SNX9 SOCS2 SOD1 SOD3 SORT1 SOS1 SOX1 SP140L SP5 SPACA7 SPACA9 SPAG5 SPARCL1 SPATA20 SPATA22 SPATA6 SPATA7 SPDYE1 SPECC1 SPNS2 SPOCD1 SPOCK1 SPOPL SPP2 SPPL2C SPRED2 SPRY1 SPRY2 SRFBP1 SRPK1 SSBP3 SSPN ST3GAL1 ST3GAL4 ST8SIA2 STARD4 STOX2 STPG4 STRN4 STX6 SUGCT SULF2 SUMO1 SUN5 SUPT3H SUSD2 SUZ12 SVIL SVOPL SYCP2 SYN3 SYNDIG1 SYNPO SYT6 TAB2 TACC1 TACR1 TAPT1 TARBP1 TARS1 TAS2R40 TBC1D14 TBC1D17 TBC1D22A TBC1D26 TBL1XR1 TBX1 TBX20 TBXAS1 TCF12 TCF7L2 TCOF1 TDRP TEN1 TET2 TEX10 TEX19 TEX29 TEX38 TEX9 TFAP2A TFR2 TGFB2 TGFBI TGM3 TH THAP12 THAP6 THBS1 THEM6 THRB THRSP THSD7B THUMPD2 TIGAR TIGIT TIMCC TIMM22 TIMP3 TLE3 TLE5 TLR10 TLR5 TM4SF19 TM7SF2 TMC4 TMC6 TMEM117 TMEM150C TMEM156 TMEM165 TMEM198 TMEM214 TMEM236 TMEM242 TMEM273 TMEM50A TMEM51 TMEM54 TMEM63B TMEM71 TMEM86B TMOD2 TMX3 TNFAIP6 TNFRSF10D TNFRSF18 TNFRSF1B TNFRSF21 TNFSF10 TNIP3 TNK2 TNKS TNNT3 TNP1 TNPO3 TNRC6B TNRC6C TNS1 TOB1 TOLLIP TP53I11 TPM4 TPRA1 TPRG1 TPTE2 TRAF3IP3 TRAF5 TRAPPC12 TRAPPC9 TRH TRHDE TRIB1 TRIB2 TRIM10 TRIM15 TRIM36 TRIM58 TRIM62 TRIM8 TRNAU1AP TRNP1 TRPC4AP TRPM1 TRPM4 TRRAP TSHZ3 TSLIG3B TSPAN14 TSPAN2 TSPAN3 TSPYL5 TSPYL6 TSTD2 TTI1 TTLL11 TTR TUBB2A TUBB3 TUBB6 TUBD1 TUBGCP3 TULP3 TVP23A TXLNA TXLNB TXNDC2 UBE2E1 UBE2F UBE2I UBE3A UBL3 UBTD2 UBXN2B UGP2 ULK4 UMODL1 UNC5CL UROD USB1 USE1 USP24 USP34 USP42 USP54 USP6NL UTF1 UVRAG UXS1 VAMP3 VASH1 VASN VAV3 VAX1 VCAN VGLL3 VIPR1 VPREB1 VPS13C VPS36 VPS37B VPS52 VSIR VTCN1 VWA2 WARS1 WDFY4 WDR18 WDR26 WDR37 WDR83 WDR93 WDSUB1 WNT16 WNT5A WNT7B WNT9B WSCD1 WWOX XPA XPNPEP1 XYLT1 YPEL1 ZBP1 ZBTB18 ZBTB46 ZBTB7C ZC3H12C ZC3H18 ZC3HAV1 ZDHHC17 ZDHHC7 ZEB1 ZFAND4 ZFP36L1 ZHX2 ZMYND11 ZNF106 ZNF14 ZNF19 ZNF202 ZNF217 ZNF250 ZNF281 ZNF366 ZNF397 ZNF414 ZNF429 ZNF488 ZNF521 ZNF608 ZNF618 ZNF627 ZNF688 ZNF703 ZNF704 ZNF706 ZNF750 ZNF770 ZNF777 ZNF783 ZNF831 ZNRF2 ZP3 ZSCAN5A ZSWIM1

Column: 42003_2023_4584_MOESM5_ESM.xlsx-B-cell-Unnamed_7
Caption: We applied CellDMC to investigate cell-type specific DNAm in the START dataset and identified 2,**3**  Supplementary Data 3
Genes (31): ADGRB2 AJAP1 ANP32A ARHGEF7 ASPA CACNB2 CASP7 CKAP2 CRPPA CSGALNACT1 FAM180B GATA4 GGT5 GJB2 GPHN HDAC4 HOXC13 LMBR1 LRRK2 MCTP2 OSBPL10 PTK7 RASGRP1 TCAF1 THAP12 TMEM170A TRA2A TRAPPC9 TRNP1 VAX1 WWOX

Column: 42003_2023_4584_MOESM5_ESM.xlsx-CD4_T-cell-Unnamed_7
Caption: We applied CellDMC to investigate cell-type specific DNAm in the START dataset and identified 2,**3**  Supplementary Data 3
Genes (63): AJUBA ARPC5L BCKDHB BNIP1 C3orf38 CA12 CACNB2 CAPN10 CHD4 CKAP2 CRPPA CUX2 DBI DHX16 DLGAP2 ELOVL5 FAM131C FMN1 FRMD4B GABBR1 GATA4 GNG2 GNG7 GNPDA1 HAUS8 HDAC4 HPSE2 KRTAP19-5 LGALS12 LMBR1 MAD1L1 MAPK10 MAPK6 MCF2L MEF2C MTF2 MYO15A NCOR2 NDUFS4 NUP42 OGFOD3 OR11A1 OR2H2 PDGFB PPP3CA PWWP2B RAD54B RALGAPA2 RAP1B RFC1 RPTOR SLC24A3 SLC2A11 SLC36A2 SMTN SNX3 TCAF1 THAP12 TRNP1 VASH1 VAX1 XXYLT1 YJEFN3

Column: 42003_2023_4584_MOESM5_ESM.xlsx-CD8_T-cell-Unnamed_7
Caption: We applied CellDMC to investigate cell-type specific DNAm in the START dataset and identified 2,**3**  Supplementary Data 3
Genes (16): ARPC5L CAPN10 CLTCL1 GNG7 GNPDA1 HAUS8 HIVEP3 MAD1L1 MYO15A NCOR2 NDUFS4 PNRC2 PWWP2B RAP1B SLC24A3 SNX3

Column: 42003_2023_4584_MOESM5_ESM.xlsx-Granulocyte-Unnamed_7
Caption: We applied CellDMC to investigate cell-type specific DNAm in the START dataset and identified 2,**3**  Supplementary Data 3
Genes (80): ABCC1 ACOX2 ANP32A APBA2 ARHGEF7 ARID3A ARID5B CACNB2 CASP7 CASP9 CD6 CDC25C CDC50A CKAP2 CLEC2A CRIM1 CRPPA CSGALNACT1 CTBP1 FAM180B GATA4 GCSAM GJB2 GPHN GREB1 GRK2 HDAC4 HIVEP3 HLA-G HOXC13 IGF2BP1 ILDR1 ITGB2 KDM5B LMBR1 LRRC71 LRRK2 LYLDT1 MATN2 MCC MCTP2 MED17 NCOR2 NFIB NUP205 OSBPL10 PBX1 PDLIM4 PITPNM2 PLCH1 PTH2R RARA RASGRP1 RBFOX3 S100A12 SETBP1 SGK1 SH3PXD2B SLC25A13 SLC38A12 SLCO3A1 SNTN SPATS2L ST3GAL6 TANC1 TCAF1 THAP12 THEMIS2 TNRC6C TRA2A TRAPPC9 TRNP1 TSLP TSNARE1 VAX1 VWA8 WNT5B ZBTB20 ZNF438 ZNF775

Column: 42003_2023_4584_MOESM5_ESM.xlsx-Monocyte-Unnamed_7
Caption: We applied CellDMC to investigate cell-type specific DNAm in the START dataset and identified 2,**3**  Supplementary Data 3
Genes (15): ASPA CAPN10 CSGALNACT1 GGT5 GJB2 GNG2 GNPDA1 HOXC13 NRP2 NUP205 OSBPL10 RASGRP1 SLC22A2 TMEM170A WWOX

Column: 42003_2023_4584_MOESM5_ESM.xlsx-Natural_killer_cell-Unnamed_7
Caption: We applied CellDMC to investigate cell-type specific DNAm in the START dataset and identified 2,**3**  Supplementary Data 3
Genes (106): ADAMTS8 ADGRB2 ANP32A ARHGAP26 ARHGEF7 ASCL1 CACNB2 CAMK2B CAPN10 CASP7 CASP9 CCNA2 CDC42EP2 CKAP2 CLEC2A CLN6 COG1 CRPPA CTBP1 DCBLD2 EML1 ERAP2 ERI3 FAM180B FRA10AC1 GATA4 GFOD1 GJA8 GLRA3 GNPDA1 GOLT1A GPHN GPR20 GREB1 H2AZ2 HDAC4 HLA-G HOXD8 IGDCC4 IGFL3 IL10RB ILDR1 KCTD7 KDM2B KIF22 KLHL29 LAT2 LMBR1 LRBA LRP5 LRRK2 LSM4 LYLDT1 MAGI1 MATK MCTP2 MED13L MED17 MLXIP MTCL2 MYH10 NCOR2 NUP205 OTOF PCP2 POLE4 POLH PPP1R16B PRDM16 PTCH1 PTK7 QSOX1 RASGRF2 ROCK1 RSPH1 SEL1L SETD9 SH3GL2 SLC25A13 SLC8A3 SNX32 SOX21 SPATS2L SPMIP6 SPRY4 SYNGAP1 SYNPO TBC1D24 TCAF1 TESMIN THAP12 TMEM115 TMEM215 TNFRSF21 TRA2A TRABD2B TRAPPC9 TRNP1 UGP2 VAX1 VCAN WFDC9 ZBTB9 ZNF407 ZNF629 ZXDC

Column: 42003_2023_4584_MOESM5_ESM.xlsx-Nucleated_red_blood_cell-Unnamed_7
Caption: We applied CellDMC to investigate cell-type specific DNAm in the START dataset and identified 2,**3**  Supplementary Data 3
Genes (1037): A2ML1 A4GALT AAK1 ABAT ABCA4 ABCB4 ABCB9 ABCC1 ABCG1 ABL1 ABLIM1 ABLIM2 ABR ABTB2 ABTB3 ACADS ACAP1 ACOT11 ACOX1 ACOX2 ACOX3 ACP5 ACSL1 ACTG2 ACTL6A ACTR1B ACVR2A ADAM10 ADAM12 ADAMTS2 ADAMTS20 ADARB2 ADCK1 ADCY5 ADCY9 ADCYAP1R1 ADGRL1 ADPRHL1 AFF1 AGPAT1 AHRR AHSG AJAP1 AKAP1 AKAP13 AKNA AKT1S1 ALDH18A1 ALDH3A1 ALDH3B2 ALOX5 AMD1 ANGPT4 ANKRD27 ANKRD28 ANKRD33B ANKRD55 ANO2 ANP32A AOX1 APBB1IP APBB2 APOBEC3C APOL4 APPL2 AQP1 AQP3 ARHGAP15 ARHGAP22 ARHGAP25 ARHGAP26 ARHGAP45 ARHGAP9 ARHGEF10 ARHGEF7 ARID1B ARID3A ARID5B ARMC2 ARMC6 ARNT2 ARSG ASAP1 ASB14 ASIC2 ASIC4 ASPA ASPSCR1 ATAD1 ATL2 ATP11A ATP2B2 ATP6V0A4 ATP6V0D1 ATP8A2 ATP9B ATXN1 ATXN7L1 AZIN1 AZIN2 B4GALNT3 B4GALT4 BAIAP2L1 BCAR3 BCL2A1 BCL2L15 BCL6B BCL9 BEGAIN BICC1 BMAL1 BMP3 BOLL BPIFB2 BRAF BTBD9 C1GALT1 C1S C1orf105 C1orf174 C1orf21 C20orf203 CA1 CA9 CABIN1 CACHD1 CACNA1B CACNA1S CACNA2D3 CACNB2 CALD1 CAMK1D CAMK2A CAMKMT CAMSAP3 CAMTA1 CAPN9 CAPRIN2 CAPZB CARD11 CARNS1 CARS2 CASP1 CASP10 CASP9 CATSPERB CATSPERG CATSPERT CBY2 CC2D2A CCDC136 CCDC149 CCDC196 CCDC33 CCDC69 CCND3 CCR2 CCSER1 CCT6A CD226 CD28 CD80 CD84 CDC25C CDC42SE2 CDH17 CDH23 CDIP1 CDK18 CDK19 CDK6 CDKL1 CEND1 CEP128 CEP85 CFAP20DC CFAP251 CFAP300 CFLAR CGNL1 CGRRF1 CHADL CHD4 CHD7 CHID1 CHN2 CHRNA6 CIB4 CIDEA CIROZ CKAP2 CLBA1 CLCN1 CLDN19 CLPSL1 CLSTN3 CMBL CMTR1 CNBD2 CNKSR1 CNNM2 CNNM4 CNST COL16A1 COL17A1 COL23A1 COL5A1 COL9A3 COLGALT2 COPS3 CPB1 CPED1 CPN1 CPNE2 CPNE5 CPNE6 CPVL CRACDL CRB1 CREB5 CREG1 CREM CRIP2 CRISPLD2 CRPPA CRYGB CSF3R CSGALNACT1 CSMD2 CSRNP3 CSRP1 CTBP2 CTNNA3 CTSD CTTNBP2 CUL1 CXCR1 CYBC1 CYFIP1 CYP2W1 CYTH1 D2HGDH DAAM2 DAP DAPK1 DAPP1 DAZAP2 DBNL DCAF11 DCK DCPS DDX1 DDX52 DEDD DEF8 DENND1A DENND1B DENND4B DGKD DGKI DGLUCY DHX15 DHX16 DHX35 DIP2C DIS3L DLEC1 DLGAP2 DLK1 DNAH1 DNAH17 DNAI2 DNAJC13 DNAJC18 DNASE1L3 DNM3 DNMT3A DOCK6 DOCK7 DPEP1 DPYD DRC12 DRICH1 DSG2 DTX1 DZIP1L EBF1 EDDM3A EDIL3 EEF2K EFCAB11 EGF EHF EHMT2 ELAPOR1 ELL2 ELMO1 EMC3 EML6 ENAH ENDOD1 ENOX1 ENPEP EPB41L1 EPHB2 EPN3 EPS8 ERC2 ERICH6B ERP27 ESRRG ETV7 EXD3 EZR FAAP20 FAM107A FAM107B FAM110B FAM170A FAM186B FAT3 FBLN1 FBLN2 FBN2 FBN3 FBRSL1 FBXW11 FBXW2 FCGBP FCHO1 FCHSD2 FECH FGFBP2 FGGY FHIT FHL2 FIP1L1 FLI1 FLYWCH2 FNBP1 FNDC3A FOLR3 FOXK1 FOXN3 FRAS1 FRMD3 FRMD4A FYB1 G6PC1 GABBR1 GALNT10 GALNT18 GARNL3 GAS7 GATA4 GBF1 GBP4 GBP5 GCFC2 GCNT2 GCSAM GDPD4 GET3 GFPT2 GGA2 GHR GJB2 GJB5 GLI2 GLIS1 GLT1D1 GMDS GNB1L GNG12 GNG7 GNPDA2 GPHN GPR15LG GPR176 GPR35 GREB1 GRK2 GRK5 GTF2IRD1 H1-8 HDAC11 HDAC3 HDAC4 HGD HIPK2 HIVEP2 HIVEP3 HKDC1 HLF HM13 HMCES HMGA2 HMGN3 HNF1B HRH1 HS2ST1 HS3ST3B1 HS3ST5 HSD11B1L HSD17B13 HSH2D HTR5A HTT ICA1 IFITM1 IGF2BP1 IGF2BP2 IGFBP4 IKZF2 IL15RA IL17A IL1B IL1R1 IL1R2 IL1RN IL21R IL24 IMPA1 INF2 INPP5A INPP5B INPP5D INSR INVS IP6K2 IPO13 IQCH IQSEC3 IRAG1 IRS2 ISCU ITCH ITGA6 ITGA8 ITGAD ITGAX ITGB2 ITGB4 ITGB7 ITIH3 ITLN1 ITPK1 ITPR2 JAG2 JAKMIP1 JPH3 KARS1 KASH5 KAT2B KAT6B KATNIP KBTBD12 KCNH4 KCNIP1 KCNN1 KCNN3 KCNQ1 KCNQ5 KDM4C KIAA0232 KIAA1549 KIAA1614 KIAA2012 KIF13A KIRREL3 KLF6 KLHDC3 KLHL29 KLHL3 KLHL6 KMT5C KNDC1 KPNA6 KRT79 KRT80 LAPTM4B LARGE1 LARP4B LCP1 LDB2 LDLRAD3 LDLRAD4 LEMD1 LEPR LGMN LGR4 LHPP LIMA1 LMBR1 LMF1 LOXL1 LPP LRFN1 LRMDA LRP1 LRP5 LRRC8A LRRK1 LRRK2 LRRN1 LRSAM1 LRTOMT LSP1 LYLDT1 MAB21L4 MAD1L1 MAGI1 MAML2 MAML3 MAP3K7CL MAP7 MAPK8IP3 MAPRE2 MAPRE3 MARF1 MAS1L MB MBOAT7 MBTPS1 MC1R MCF2L MCPH1 MCTP2 ME3 MECOM MED17 MEGF6 MFAP3L MGAM MGAT3 MGST3 MICALL1 MLLT3 MME MMP11 MMP24 MOB1B MOGAT2 MOGS MPZL1 MRC2 MROH1 MRPL47 MRPS12 MSI2 MSRA MTARC1 MTERF4 MTMR3 MTMR7 MTOR MTSS2 MTX3 MYG1 MYH14 MYH15 MYH6 MYO16 MYO18A MYO18B MYO1E MYO1F MYO3B MYO7A MYO9B MYOM2 MYOZ1 MYT1 NADK NARS2 NAV2 NCALD NCBP1 NCEH1 NCKAP1 NCOA7 NCOR2 NDST1 NDUFS1 NDUFS2 NEB NECAP2 NEDD4L NEURL1B NFASC NFATC4 NFIA NFIX NFX1 NGDN NID1 NOD1 NOL4L NOTCH1 NOXA1 NPAS3 NPRL3 NQO1 NR1D2 NRL NRP1 NTRK2 NUGGC NUMB NUP210 OLFML2B OOEP OR10Z1 OR1K1 OR51T1 OR52N1 OR5AC2 OR6P1 OSBP2 OSBPL10 OSBPL2 OSBPL3 OSBPL5 OTOA OTOF PABPN1L PAG1 PAK2 PALD1 PALM PANK1 PARD3 PARD6G PATJ PAX4 PBLD PCGF3 PCNT PCNX3 PCSK4 PCSK5 PCSK6 PDE4B PDE4D PDGFB PDLIM4 PDZD2 PDZD8 PEAK1 PEBP4 PEMT PFKL PFKP PGLYRP2 PHACTR2 PHETA1 PHF20 PHYHD1 PIEZO2 PIGG PIK3R2 PIK3R4 PIP4K2A PIP5K1C PITPNM1 PIWIL3 PKD2 PKDCC PLA2G4E PLCB1 PLCD1 PLD2 PLEC PLEKHA6 PLEKHM3 PLPP3 PLRG1 PLVAP PLXNB1 PLXND1 PMEPA1 PMP22 PNMA2 POLI POLK PPARGC1B PPFIA4 PPP3CA PPP5C PRAG1 PRDM16 PREX1 PRKAB1 PRKAG1 PRKAG2 PRKAR2B PRKCA PRKCB PRKCQ PRKCZ PRLR PRMT2 PRMT3 PROM1 PRPH2 PRSS23 PRTFDC1 PRUNE2 PSMA1 PSMA5 PSMD1 PSME3 PTAFR PTGDS PTGER4 PTK2B PTPN1 PTPN6 PTPRC PTPRE PTPRF PTPRN2 PTPRT PUM1 PXDN QTGAL RAB11FIP3 RAB20 RAB27A RAB30 RAB37 RABEPK RAD51B RAD54B RALBP1 RAMP1 RANBP10 RARA RARRES1 RASGRP1 RBM26 RBM33 RBMS1 RBSN RC3H2 RDX REPS1 RERE RFTN1 RFXAP RGL1 RGS3 RGS6 RGS9 RHBDF2 RHNO1 RIMBP2 RNF144B RNF19B ROBO2 ROR2 RORA RPS11 RPS6KA2 RRP15 RSPH9 RTN4 RUFY3 RUNX2 RUSC2 RYBP RYR1 S100Z SAPCD2 SARDH SCAF4 SCAND3 SCARA5 SCARB2 SCD5 SCG3 SCG5 SCP2 SDK2 SEC31B SECISBP2L SELENBP1 SELL SEMA4C SENP7 SEPTIN9 SERPINF2 SETBP1 SEZ6 SFMBT2 SFXN5 SGIP1 SGK1 SGMS1 SH2D3C SH2D4B SH3BP2 SH3BP4 SH3BP5L SH3PXD2A SH3PXD2B SH3RF3 SHANK2 SHB SIK2 SIPA1L3 SIRT5 SKAP1 SKI SLAMF8 SLC12A6 SLC13A4 SLC17A3 SLC1A2 SLC1A3 SLC1A5 SLC20A2 SLC22A23 SLC24A2 SLC24A3 SLC25A13 SLC26A3 SLC26A8 SLC28A3 SLC2A11 SLC35B1 SLC38A1 SLC39A11 SLC4A8 SLC5A10 SLC6A2 SLC7A13 SLC7A5 SLC8A1 SLC8A3 SLC8B1 SLCO3A1 SLX4 SLX4IP SMAD1 SMAD3 SMAD6 SMAP2 SMOX SMYD3 SNCG SNED1 SNTB1 SNX15 SNX21 SOD1 SOS1 SP140L SPARCL1 SPATA7 SPECC1 SPIDR SPIRE1 SPMIP5 SPNS2 SPRED2 SPTBN1 SRGAP3 SRRM2 SSBP3 ST6GALNAC6 STAM STK10 STK24 STK40 STMN3 STN1 STOX2 STPG4 STXBP6 SUGCT SVIL SVOPL SYCP2 SYNRG SYT6 TAB1 TACC1 TACR1 TANC1 TANC2 TANGO6 TARS1 TBC1D22A TBC1D24 TBC1D26 TBC1D2B TBC1D31 TBC1D8 TBXAS1 TCAF1 TCF7L2 TET2 TEX9 TFR2 TFRC THAP12 THEM6 THRB TIAM1 TIGAR TMC2 TMCC1 TMEFF2 TMEM156 TMEM200A TMEM272 TMEM50A TMEM51 TMEM52B TMEM71 TMIGD3 TMX3 TNFRSF10D TNFRSF21 TNFRSF8 TNK2 TNNT3 TNRC6A TNRC6B TNS1 TOLLIP TPM4 TRAF3IP3 TRAF5 TRAP1 TRAPPC9 TRERF1 TRIM10 TRIM15 TRIM3 TRIM36 TRIM58 TRIM8 TRIO TRNP1 TRPC4AP TRPM4 TRPV4 TRRAP TSBP1 TSC1 TSPAN11 TSPAN18 TSPAN2 TSPO2 TTC13 TTC7B TTF1 TTI1 TTLL11 TTLL6 TTLL8 TTYH3 TXLNB TXNDC2 UBE2D4 UBE2E1 UBE3A UBTD1 UMODL1 UNC5B UNKL USP34 USP42 USP48 UST UTP6 UVRAG UXS1 VASH1 VAV3 VAX1 VCAN VGLL3 VPS13B VPS13D VPS51 VPS52 VTCN1 VTI1A VWA2 VWA3B VXN WDR25 WDR93 WIPF2 WNT5A WNT5B WSCD1 WWOX WWP2 XPO5 XXYLT1 XYLT1 YPEL1 YPEL5 ZC3H12C ZCCHC24 ZDHHC17 ZFP37 ZFPM1 ZFYVE28 ZHX2 ZMIZ1 ZNF106 ZNF14 ZNF16 ZNF202 ZNF319 ZNF365 ZNF366 ZNF488 ZNF521 ZNF627 ZNF652 ZNF688 ZNF707 ZNF783 ZNF831 ZNFX1 ZNRF2 ZNRF3 ZP3 ZSWIM3 ZSWIM5 ZZEF1
